Source: Rummagene, which extracts columns of genes from supplementary tables. Genes are given as human symbols even where the study used another organism, and not in the table's order.

Genes (6): CREBBP, CTNNB1, JUN, MAP2K3, MAPK7, MAPK8
Column: cimb-47-00840.nxml-Table_1-node1

Genes (5): CREBBP, FER, LCK, RPS6KA4, RPS6KB1
Column: cimb-47-00840.nxml-Table_1-Combined_Score

Genes (7): AKT1, EIF4EBP1, MAPK7, MAPKAP1, RPS6KA4, RPS6KB1, RPTOR
Column: cimb-47-00840.nxml-Table_1-node2_1

Paper: PMC12563160
